Source: Rummagene, which extracts columns of genes from supplementary tables. Genes are given as human symbols even where the study used another organism, and not in the table's order.

Genes (200): FKBP4, AK4, GAL3ST1, PGM2, ARPP19, P4HA1, P4HA2, ELF3, MERTK, TKTL1, TPST1, PPP2CB, SOX9, GYS2, PC, PPIA, SOD1, CD44, NSDHL, IGFBP3, SDC2, HS6ST2, GALE, GPC3, TGFA, B4GALT2, AGRN, VLDLR, PMM2, PSMC4, NT5E, SPAG4, IL13RA1, PGAM2, COG2, CHPF, KDELR3, VEGFA, SDC1, PHKA2, FAM162A, DSC2, VCAN, BPNT1, ERO1A, SAP30, CXCR4, HAX1, STMN1, ENO2, PPFIA4, QSOX1, SDHC, CYB5A, COPB2, CHST1, KIF2A, HS2ST1, LDHC, LHPP, GYS1, SRD5A3, ISG20, GALK1, DCN, BIK, PKP2, ECD, CHST6, KIF20A, FUT8, STC1, CHST12, GMPPB, G6PD, ALDH7A1, NDST3, RRAGD, ALDOB, CENPA, GFUS, CACNA1H, MIOX, HOMER1, GPC1, ME2, DDIT4, CASP6, PDK3, AURKA, DPYSL4, CLDN9, PFKFB1, PKM, DEPDC1, CHST4, ADORA2B, CAPN5, SLC25A10, B4GALT4, SLC37A4, IRS2, LCT, GPC4, PYGL, ME1, SLC25A13, HDLBP, IER3, PYGB, PAM, CITED2, GUSB, B3GALT6, FBP2, CLN6, TALDO1, PFKP, RBCK1, PRPS1, HMMR, RPE, GLCE, CHPF2, ANGPTL4, ALDOA, GNE, MED24, B3GAT3, NANP, COL5A1, HSPA5, POLR3K, ANG, IDH1, LDHA, PGP, GOT2, PGK1, DLD, TXN, EGFR, GPR87, IDUA, SLC35A3, NDUFV3, TFF3, AKR1A1, ENO1, GALK2, CDK1, PGLS, GAPDHS, MPI, MDH1, SDC3, EGLN3, TGFBI, PLOD1, LHX9, GCLC, ANKZF1, B4GALT7, SLC16A3, TPBG, ZNF292, PLOD2, GMPPA, MIF, RARS1, TPI1, AK3, UGP2, EXT2, EFNA3, CLDN3, NOL3, GOT1, NASP, GNPDA1, PGAM1, HK2, CHST2, ALG1, STC2, MDH2, ALDH9A1, MXI1, MET, ARTN, PAXIP1, XYLT2, B4GALT1, B3GAT1, EXT1, CTH, B3GNT3, GFPT1, AGL, GLRX
Column: 40170_2025_383_MOESM4_ESM.xls-glucose_metabolism_related_gene-ABCB6

Paper: PMC11916999
